Paper: PMC12191260
Source: Rummagene, which extracts columns of genes from supplementary tables. Genes are given as human symbols even where the study used another organism, and not in the table's order.

Column: biomedicines-13-01451.nxml-Table_A2-Gene_Symbol
Genes (23): ARHGEF25, CCDC40, CDH23, CELSR2, COL3A1, CTBP2, CTNNB1, DNAAF1, DNAAF2, ERBB2, LAMA1, LRRK2, MAPK3, NPHP3, NRP2, OBSL1, PARD3, PRODH, RNF31, SLIT2, SLIT3, SMO, TTN

Column: biomedicines-13-01451.nxml-Table_6-Gene_Name
Genes (13): COL3A1, CTNNB1, ERBB2, LAMA1, LRRK2, MAPK3, NRP2, OBSL1, PARD3, SLIT2, SLIT3, SMO, TTN
